Gene lists read by software from the paper's tables and supplementary files (Rummagene). Names were converted to human gene symbols, whatever the organism studied; row order is not kept.

Genes (17): ARID1A, ARID1B, ARID2, BICRAL, BRD7, BRD9, CREBBP, DPF2, EP300, PBRM1, SMARCA4, SMARCC1, SMARCC2, SMARCD1, SMARCD2, SMARCD3, SMARCE1
Column: 41467_2024_51566_MOESM1_ESM.pdf-0-Gene

Paper: PMC11344777
